Paper: PMC9209330 (part 3 of 3)
Gene lists read by software from the paper's tables and supplementary files (Rummagene). Names were converted to human gene symbols, whatever the organism studied; row order is not kept.

Column: 41417_2021_347_MOESM4_ESM.xls-C000-S5ZHWR-Gene
Caption: In the 14 included EP tumour samples, the analyses identified a total of 15,**2**  Supplemental Table 2
Genes (266): A4GNT, ABCA3, ABCB5, ABCD4, ADAMTS14, ADCY2, ADGRG4, AGPAT3, AGPS, AKAP13, ALDH16A1, ANKRD18B, ANKRD36, ANKRD65, ANO2, ANO5, ANTXRL, ARFGEF3, ARHGAP12, ARHGAP32, ARHGEF12, ARL14EP, ATM, ATP1B4, BCL9L, BCORL1, BEX1, C16orf46, CCDC166, CCDC80, CDH19, CDHR5, CDK5RAP2, CHDH, CHST7, CIMIP1, CNGB3, CNTNAP2, CNTNAP4, COL20A1, COL4A4, COL5A1, COL5A3, COL9A1, CPLANE1, CSMD1, CYP3A43, DCAF6, DDR2, DDX10, DDX21, DGKZ, DHDH, DICER1, DLG1, DMD, DNAH3, DNAH5, DNM1, DNM2, DNMBP, DOCK11, DPP10, DSCAM, DST, EBF2, EDA2R, EEF1A1, EFCAB13, EFR3B, EIF1, ELSPBP1, FAM47A, FBXO40, FBXO43, FER, FERMT3, FKRP, FLT3, FZD5, GABBR2, GBE1, GH2, GJD2, GNAS, GOLGB1, GSAP, HAUS8, HBD, HERC1, HEXB, HLA-C, HLA-DRB5, HPF1, HPS5, IL1RAPL1, INTS6L, ISYNA1, ITGA8, KANK2, KAT6A, KIAA1549L, KIF3B, KLHL14, KRTAP5-1, LAMA3, LDHA, LILRA3, LIPE, LMOD3, LRRC19, LRRC37B, LRRK2, LRTM3, MAL2, MAMLD1, MAP2, MAP3K11, MAP3K13, MAP3K15, MAP9, MED14, MID1, MME, MMP26, MROH2B, MSL3, MTSS2, MUC16, MXRA5, MYL7, MYO3B, MYO9B, MYOT, NADSYN1, NCKAP5, NEK5, NF1, NFATC2, NIPBL, NKTR, NLGN1, NLRP7, NONO, NRK, NRXN3, NTRK2, NUP214, OPRK1, OR10A4, OR10G9, OR10S1, OR12D3, OR4A5, OR4C15, OR52N2, OR5H6, OR6C4, OR7A5, OR8G5, OR9I1, PABPN1L, PAGE5, PARP14, PCF11, PDIA5, PDK4, PGAP4, PGR, PHRF1, PIGU, PIGW, PIK3C2A, PIP5K1B, PKHD1, PLCH1, PLD5, POLQ, POLR2B, PPIL6, PPP1R37, PRMT3, PSME4, PTAR1, PTPA, RAI14, RAPGEF5, RARRES1, RBMXL3, RC3H2, RELN, ROBO3, RYR3, SALL1, SCIN, SCN9A, SDHA, SEC23A, SEPTIN5, SFXN1, SGSM1, SHB, SLC25A5, SLC35F2, SLC36A3, SLC7A13, SLCO2B1, SMOX, SPANXN5, SPEN, SRPX2, STEAP2, SYT16, TAF1L, TANC1, TCF4, TDP1, TENM1, TENM2, TERF1, TIFAB, TIMM21, TJP3, TLL2, TLN2, TMEM132B, TMX3, TOLLIP, TP53BP1, TRMT1, TRO, TTC21B, TTC6, TXNDC8, UBR4, UEVLD, UNC5D, UPF2, USP24, USP25, USP47, USP8, USP9X, UTP4, VNN2, VWA3B, WNK2, XPO5, XRCC5, YEATS2, ZBTB5, ZDHHC21, ZFHX4, ZMYND11, ZNF100, ZNF263, ZNF334, ZNF428, ZNF529, ZNF541, ZNF556, ZNF584, ZNF586, ZNF667, ZNF708, ZRSR2

Column: 41417_2021_347_MOESM4_ESM.xls-C000-W91YB6-Gene
Caption: In the 14 included EP tumour samples, the analyses identified a total of 15,**2**  Supplemental Table 2
Genes (19): BATF2, CADPS2, DGKI, DZANK1, EIF2AK4, FMNL3, GIMAP7, HTR1E, IVL, KRTAP4-8, LRRIQ1, PKHD1L1, POGLUT1, RTL1, SCN9A, SEC62, TAS2R50, XCL2, ZNF500

Column: 41417_2021_347_MOESM4_ESM.xls-C000-X88E7Z-Gene
Caption: In the 14 included EP tumour samples, the analyses identified a total of 15,**2**  Supplemental Table 2
Genes (912): ABCA1, ABHD17C, ABI3BP, ABR, ACAD9, ACAN, ACAP1, ACOXL, ACSL6, ACSM4, ACSS3, ACTL6B, ACTL8, ADAD1, ADAMTS14, ADAMTS16, ADAMTS3, ADGRA1, ADGRA3, ADGRG2, ADGRV1, ADPRH, AFF2, AFF3, AFMID, AGL, AHDC1, AHNAK, AICDA, AIF1L, AKAP9, ALX1, ALYREF, AMACR, AMER3, AMOT, AMOTL2, ANGPTL1, ANK1, ANK2, ANKRD17, ANKRD30A, ANKRD55, ANKRD63, ANKS1A, ANKS6, ANO4, ANXA6, AOC1, AOC3, AP2A2, APBA2, APC, APOBEC1, APOL3, APOM, AQP1, ARAP3, ARFGAP1, ARFRP1, ARHGAP1, ARHGAP17, ARHGAP25, ARHGAP31, ARHGAP36, ARHGAP42, ARHGAP5, ARHGEF15, ARHGEF26, ARHGEF9, ASB2, ASCC3, ASPM, ASPNAT, ASXL3, ATAD2B, ATAD5, ATOSB, ATP11B, ATP11C, ATP13A1, ATP13A5, ATP2A3, ATP6V1C2, ATP9B, ATR, ATRX, B3GALT5, B4GALNT2, B4GALNT4, B4GALT5, BACE2, BAHD1, BATF3, BAZ2A, BAZ2B, BCAP29, BCORL1, BEX4, BICDL1, BIN2, BIRC3, BIRC6, BLM, BNC1, BNIP1, BRS3, BTN2A1, C11orf71, C1orf87, C2orf42, C5, C5orf63, C6orf15, C9orf72, CABIN1, CACNA1F, CACNA2D1, CAMTA2, CAPN12, CAPN3, CAPN8, CAPRIN2, CAPSL, CAPZA1, CARF, CATSPERE, CBARP, CBLB, CC2D2B, CCBE1, CCDC160, CCDC166, CCDC177, CCDC178, CCDC87, CCSER2, CCT2, CD163L1, CD1B, CD22, CD4, CD80, CDADC1, CDC14A, CDC50B, CDH18, CDHR2, CDK12, CDK15, CDK5RAP3, CDKAL1, CDKL4, CDO1, CECR2, CELSR3, CEMIP2, CEP135, CEP290, CEP63, CEP68, CEP85L, CES5A, CFAP47, CFAP74, CFH, CHD5, CHD7, CHGB, CHI3L1, CHODL, CHST8, CIZ1, CKAP5, CKMT1B, CLASP2, CLCA2, CLEC17A, CLSTN2, CNKSR2, CNN1, CNTN6, COBLL1, COL11A1, COL14A1, COL15A1, COL20A1, COL6A1, COL6A5, COL6A6, COXFA4, CP, CPE, CR2, CROCC, CSF3R, CSMD1, CSMD2, CUL7, CXorf66, CYLC1, CYP2C19, CYP2C8, CYP4F12, CYP4F22, CYP4Z1, DAB1, DACH1, DAP3, DCAF12L1, DCDC1, DCLK1, DCUN1D4, DDAH2, DDHD1, DDX18, DDX28, DDX39A, DEAF1, DEF8, DGKG, DGKI, DHX32, DIDO1, DIO1, DIPK1B, DIS3L2, DISP3, DLG4, DMD, DMXL2, DNAH17, DNAH2, DNAH3, DNAH6, DNAH7, DNAH8, DNAI4, DNASE2, DNTT, DOC2B, DOCK4, DPH1, DPH6, DPYSL4, DVL3, DYSF, DZIP3, E2F1, EBF4, ECE1, ECH1, EDEM3, EEIG1, EFEMP1, EFHB, EHBP1L1, EID2, ELF4, EML3, ENAM, ENDOG, ENKUR, EPHA5, ERCC3, ERI3, ERICH3, ERO1B, ESYT1, ETV6, EWSR1, EXOC4, EXOC6B, EYA1, FAM47B, FAM50B, FAM78B, FAM9C, FANCD2, FAT3, FAT4, FBL, FBXL17, FBXL18, FBXL20, FBXL7, FBXW10, FCF1, FCHSD1, FCMR, FHIP1B, FIBCD1, FIS1, FKBP5, FLG2, FLNC, FLRT2, FLT4, FMN2, FOXA1, FOXC1, FOXQ1, FREM2, FRMD4A, FRMPD2, FSD2, FSIP2, FSTL5, FTSJ3, FYB1, GABRA5, GADL1, GATM, GBP6, GCDH, GDAP1, GGA1, GIGYF1, GJA4, GJA8, GJC1, GLRA3, GOLGA6L2, GPR158, GPR25, GPR26, GPR34, GPSM2, GREB1L, GRIN2B, GRIP1, GRM1, GUCY2F, HDGFL2, HEATR4, HECTD1, HECTD4, HERC1, HFM1, HHAT, HHLA1, HHLA2, HLA-DPA1, HLA-DQA1, HLA-E, HMG20A, HMGCS1, HNF4A, HNRNPCL1, HOOK3, HOXC13, HPS6, HSPB7, HTT, IDE, IFFO1, IFIT1, IGBP1, IGFBP2, IGFN1, IGSF1, IGSF21, IL12A, IL25, IL31RA, IL33R, INTS8, IPO13, IQGAP3, IQSEC2, IQUB, IRAG2, IRS1, ITGB4, ITPR1, ITPRID1, JCAD, KAT6B, KBTBD2, KCNH2, KCNK12, KCNK13, KCNMA1, KCNN2, KCNT2, KIAA0930, KIAA1549L, KIAA1755, KIF13B, KIF1B, KIFC2, KLB, KLC3, KLHL13, KLHL14, KLHL4, KLK3, KMT2C, KMT5B, KRAS, KRT75, KRTAP5-5, KSR2, KTI12, L1CAM, LAIR2, LAMA3, LANCL3, LARGE1, LCN15, LCP2, LCT, LDB2, LGALS3, LHX8, LINGO2, LIPE, LMBRD1, LMOD2, LRP1B, LRP2, LRR1, LRRC19, LRRC75A, LRRC9, LRRIQ4, LRSAM1, LTBP4, LYST, LZTS2, MAGEA12, MAGEB2, MAGEC1, MAGI2, MAMLD1, MAP3K7CL, MAP4K1, MAPK10, MAPK8IP1, MASP2, MCAT, MCM7, MCM8, MCTP2, MECOM, MED13, MED8, MEF2D, MEGF10, METTL18, MGAM, MGAT4C, MIB1, MICAL3, MINAR1, MKI67, MKS1, MLH3, MLLT10, MMP25, MMS19, MPEG1, MR1, MRM1, MRPL23, MS4A2, MTCL1, MTMR1, MTNAP1, MTREX, MTTP, MUC16, MUC17, MUC2, MUC22, MUC4, MUC5AC, MUCL3, MX2, MYCBP2, MYH10, MYO1A, MYT1, N4BP2L2, NALF1, NAV2, NAV3, NCF4, NCKAP5, NCOR1, NCR1, NDN, NDUFB9, NDUFV3, NEDD4, NEFH, NEK10, NELFE, NELL1, NEURL4, NEUROD4, NFATC1, NFIL3, NFKB2, NFKBIA, NHERF4, NHLRC2, NHS, NID2, NINL, NKD2, NLGN1, NLRC3, NLRP3, NNAT, NOC2L, NOL10, NOM1, NOS1AP, NOTUM, NPAS3, NPAT, NPFFR2, NR2F1, NT5C3A, NUDCD1, NUGGC, NUP188, NUP62CL, OCLN, ODAM, OLIG3, OR10G2, OR10J5, OR2AT4, OR2T33, OR2W3, OR3A1, OR3A2, OR4A47, OR4C6, OR4E2, OR4Q3, OR4S2, OR52A5, OR5AC2, OR5H14, OR5T3, OR6C6, OR6N2, OR6V1, OR9G4, OTUD7A, OXR1, P2RY14, PABPC3, PACRGL, PAICS, PAIP1, PALB2, PANK4, PARD3B, PARP15, PATJ, PCDH9, PCDHA11, PCDHA6, PCDHA9, PCDHB4, PCDHB7, PCDHGA1, PCDHGA6, PCDHGB4, PCGF5, PCID2, PCLO, PCMTD2, PCNT, PCNX2, PCSK5, PDE11A, PDE8B, PDGFRA, PDZRN3, PEX14, PGD, PGM5, PHC3, PHETA1, PHF10, PHRF1, PHYHIPL, PIGR, PIK3C2B, PIK3IP1, PIP5K1A, PITPNM2, PIWIL4, PKLR, PLCB3, PLCL1, PLD1, PLD3, PLEC, PLEKHG5, PLEKHS1, PLG, PLIN4, PLXNB1, PMVK, PNKP, PNPLA4, PODXL, POLR3B, POLR3H, POMT2, PPM1L, PPP1R12B, PRKAR2B, PRKCI, PRKD3, PRKDC, PRPS1L1, PRR23A, PRR30, PRRC2C, PRRG4, PSMC6, PSRC1, PTCHD1, PTH2R, PTPN13, PTPN2, PTPN21, PTPRC, PTPRF, PTPRN, PTPRT, PTPRZ1, PTX3, PUS10, PUS7, PVRIG, PXDNL, RAB3GAP1, RABGAP1, RALGPS1, RAP1GAP, RAPGEF4, RBL1, RBM11, RBM3, RBMXL3, RCL1, REST, RFX2, RGL4, RHBDF2, RHBDL3, RIMBP2, RIMS1, RIMS4, RIN2, RIOK1, RLIM, RMDN1, RNASEL, RNF207, RNF213, ROCK1, ROPN1B, ROR1, RORC, RPL10L, RPL4, RPS6KA1, RPS6KA3, RRBP1, RUFY3, RXFP3, RXFP4, RYR1, S1PR2, SACK1G, SACK1H, SAMSN1, SARDH, SARM1, SCAMP1, SCN10A, SCN7A, SCNN1A, SCUBE1, SDC3, SDF4, SEC61A2, SEC62, SECISBP2, SELP, SEMA5B, SEMA6A, SERPING1, SETDB2, SEZ6L, SFMBT1, SFN, SHBG, SHROOM3, SIGLEC1, SIM1, SIRT6, SKOR2, SLC12A4, SLC15A2, SLC17A8, SLC22A17, SLC25A10, SLC25A46, SLC25A6, SLC32A1, SLC38A9, SLC49A4, SLC4A10, SLC4A2, SLC6A11, SLC7A14, SLC9C2, SLCO1B1, SLCO1C1, SLX4, SMAP2, SMARCAL1, SMC1B, SMTNL2, SNAP29, SNAPC2, SNCA, SOS1, SOWAHB, SP140, SPARCL1, SPATA16, SPHKAP, SPICE1, SPOCK2, SPRY1, SPRY3, SPTBN4, SQSTM1, SRCIN1, SREK1, SRRM2, SRRM4, ST6GAL1, STARD8, STAT5A, STC2, STK11, STK3, STXBP5L, SUCNR1, SUSD6, SUV39H1, SUZ12, SYNE2, SYNRG, SYT1, SYTL3, SZT2, TAB3, TAC3, TALDO1, TAT, TBC1D12, TBC1D17, TBC1D8, TBCC, TBL1X, TBL1XR1, TCAIM, TCEA3, TCERG1, TCHH, TDRD5, TECR, TECTA, TEKT4, TENM2, TET2, TEX13A, TF, TFE3, TGFB3, TIPARP, TJP3, TK2, TLCD1, TLR7, TMEM132C, TMEM181, TMEM229B, TMPRSS7, TMTC3, TNC, TNS1, TOX2, TP53BP1, TPGS2, TPO, TRAPPC3, TRHDE, TRIM45, TRIO, TRPC1, TRPC4AP, TRPM3, TSEN2, TSPAN16, TSPYL5, TTC1, TTC13, TTC6, TTN, TWF2, UBA6, UBASH3A, UBE2S, UBP1, ULBP2, UMODL1, UNC13A, UNC13B, UNC79, UPF2, USH2A, USP26, USP29, USP32, UVRAG, UXT, VANGL1, VASP, VCAN, VCPIP1, VPS13A, VPS50, VSX2, VWA7, VWF, WARS1, WAS, WASF2, WASHC4, WDFY3, WDR20, WDR64, WDR86, WNT10A, WNT3, XK, XPO4, XRN1, XXYLT1, YBX1, ZBTB1, ZCCHC10, ZCWPW1, ZDHHC17, ZEB2, ZFHX2, ZFHX4, ZFP62, ZFYVE16, ZFYVE26, ZHX1, ZNF180, ZNF207, ZNF224, ZNF236, ZNF266, ZNF276, ZNF281, ZNF30, ZNF34, ZNF425, ZNF43, ZNF430, ZNF440, ZNF442, ZNF462, ZNF469, ZNF485, ZNF512B, ZNF569, ZNF618, ZNF653, ZNF679, ZNF681, ZNF682, ZNF687, ZNF7, ZNF711, ZNF721, ZNF728, ZNF737, ZNF774, ZNF783, ZNF804B, ZNF808, ZNF829, ZNF98, ZSCAN32

Column: 41417_2021_347_MOESM4_ESM.xls-C000-ZZP8UU-Gene
Caption: In the 14 included EP tumour samples, the analyses identified a total of 15,**2**  Supplemental Table 2
Genes (555): AAMP, ABCA13, ABCC9, ABCF1, ACBD6, ACCSL, ACE2, ACO2, ACOT8, ACTC1, ACTR3, ADAMTS12, ADAMTS19, ADCY3, ADGRG2, ADGRG4, ADGRG6, ADGRL1, ADPRH, AFG3L2, AK8, AKAP1, AKAP13, AKAP9, AMIGO3, ANK1, ANK2, ANK3, ANKRD13A, ANPEP, APBB1IP, APC, APOA4, APOBEC2, APOF, APPL1, ARHGAP23, ARHGEF11, ARMC5, ASAP1, ASAP3, ASPRV1, ATF6, ATL3, ATP13A3, ATP6V0C, ATP8A1, ATP9A, B3GALT6, BANP, BCAR1, BCAS1, BCORL1, BLTP2, BNIP2, BNIP5, BOD1L1, BPTF, BRS3, BSN, BYSL, C1orf87, C3, C7orf25, CACNA1D, CACNA1S, CACNB3, CAGE1, CAPN3, CARMIL3, CBLL2, CCDC13, CCDC166, CCDC190, CCDC40, CCDC88B, CCN6, CCNE1, CCNT1, CCNT2, CDC45, CDHR4, CEACAM21, CEP162, CFAP57, CFTR, CGREF1, CHN2, CHSY3, CIITA, CKAP5, CKM, CLCN7, CLEC14A, CLEC16A, CLP1, CLTCL1, CMTR1, CNBD1, CNTNAP5, COBLL1, COL11A2, COL1A2, COL5A3, COL8A2, COLEC12, CRB2, CRMP1, CSAD, CSMD1, CSMD3, CSTF1, CTC1, CTDNEP1, CWC22, CYFIP1, DALRD3, DCTN2, DDX42, DDX60, DEFB110, DGKE, DIAPH3, DIPK2B, DIRAS2, DKKL1, DNAH17, DNAJB7, DNAJC2, DSP, DSTYK, DUS3L, DYNAP, E4F1, EGF, ELOVL1, EML6, ENAM, EPC2, EPHA3, ERAP1, ERICH3, ERMAP, ESRP1, ETFBKMT, ETNK1, EVC2, F5, F8, FAM133A, FAM184A, FAM186A, FAM194C, FAM24B, FAM47C, FANCA, FAT2, FBLN1, FBXL4, FBXO16, FBXO9, FBXW12, FCRL2, FKBP6, FLCN, FLNC, FMN2, FNDC3A, FOS, FRMD5, FUCA1, G2E3, GABRB2, GALNT2, GAREM1, GBF1, GCKR, GDF9, GEMIN5, GFOD2, GIT2, GMPS, GNB1L, GNPTG, GOLGA3, GOLGB1, GOLM2, GP6, GPKOW, GPR61, GRK4, GRM3, GSKIP, GTF3C1, GTPBP3, HCN2, HECTD1, HEPH, HINFP, HIPK2, HMGCS2, HNRNPH1, HOXC10, HSD11B1, ICAM5, ICOSLG, IDE, IDO2, IFNAR2, IGFN1, IL22, IL38, IL6, IPO9, IQSEC1, IRX1, ITGA7, ITGAX, ITGB1BP2, JAG2, JCAD, JPH1, JPH3, KCND2, KCNJ15, KCNJ8, KCNN4, KCTD20, KDELR3, KDM2B, KDM5B, KDM6A, KIAA0408, KIAA1958, KIF11, KIF26A, KLB, KLHL9, KMT2D, KNL1, KPTN, KRI1, KRT5, KRTAP12-2, LACC1, LACTBL1, LAGE3, LAMA3, LARS2, LCN8, LDLRAP1, LIMCH1, LRRC42, LTBP2, LYSMD3, LYSMD4, MAGEB18, MAGEE2, MALRD1, MAP4K2, MAP7D2, MBOAT7, MBTPS1, MC3R, MEFV, MELK, MFAP4, MFSD1, MGA, MIA3, MIS18BP1, MLH1, MLLT10, MLXIPL, MOCOS, MRGPRE, MRPL22, MTCL2, MUC16, MUC17, MUC19, MUCL3, MX1, MX2, MXD4, MYEOV, MYL1, MYO15A, MYRF, MYT1L, NALCN, NCAPG2, NCKIPSD, NEMP2, NES, NFASC, NFXL1, NHSL3, NLGN1, NLRP3, NLRP5, NLRP6, NLRP8, NLRX1, NR1I2, NRCAM, NSD1, NT5C3B, NTRK1, NUCB1, NUDT14, NUP62, OAS2, OBSCN, ODAD1, ODAD2, ODF4, OLFML2B, OPN1SW, OR51G1, OR52J3, OR5M11, OR8J1, ORC1, OVOL1, P2RY12, PAFAH1B3, PALLD, PANX2, PAPPA2, PARP10, PATL2, PATZ1, PBDC1, PC, PCDH19, PCDHB10, PCDHGA12, PCDHGC5, PDHA2, PELI2, PGGHG, PGLS, PGM2, PHLDA1, PI16, PKD1L1, PKLR, PLA2G15, PLAU, PLCD4, PLEKHA7, PLSCR5, PLXNA2, PLXNC1, PNKP, PODNL1, POLR3D, POM121L2, PPDPF, PPM1B, PPP1CC, PPP1R3A, PPP2R3A, PPP6R1, PRDM1, PRDM2, PRG4, PRKACA, PRKAG2, PRKCB, PRODH2, PROX2, PRPF39, PTPN11, PTPN23, PTPRA, PTPRF, PTX4, QRICH2, RABGAP1, RAD50, RAD54L2, RAD9B, RBM26, RCAN2, RCOR2, RGMB, RIMS2, RMP64, RNF111, RNF24, RP1, RPGRIP1, RRM1, RTCB, RTL9, RUSC2, SACS, SALL2, SAMD4B, SASH1, SBSN, SCN10A, SCN1B, SCUBE3, SDF4, SEC16B, SEPTIN8, SERINC1, SERPING1, SETD5, SETX, SEZ6L2, SFMBT2, SI, SIK1, SIPA1L2, SIX1, SLC13A4, SLC1A6, SLC22A16, SLC35A4, SLC39A14, SLC9A6, SLC9C2, SLITRK3, SMARCA2, SMC1B, SOCS4, SON, SORCS2, SPATA16, SPEF2, SPEN, SPG7, SPINK4, SPMIP6, SPRN, SRBD1, SRCAP, SRP54, SRPK2, SRR, SRRM2, SRSF4, SSRP1, STAP2, STARD3, STAT2, STAT6, STRN, SULT2A1, SYN3, SYNDIG1L, SYNE1, SYTL2, SZT2, TACC2, TAF3, TAF6L, TAS2R40, TCN2, TENM4, TGFB1, THAP4, THBS4, TLR7, TMED5, TMEM131L, TMEM185A, TMEM200C, TMPRSS5, TMTC4, TMX4, TNC, TNFAIP3, TNRC18, TOPAZ1, TP53, TPCN1, TRA2B, TRIM42, TRIOBP, TRPA1, TSC1, TSC22D1, TSHZ2, TSPAN11, TSPAN6, TSR2, TUT1, U2SURP, UBE3B, UBN1, UBOX5, UBQLN3, UBR4, UNC13B, UNC13D, UNC5C, UNC79, UPF1, UPF3B, USP9X, VPS13B, VPS13D, VPS36, VSIG10L, VWF, WDFY3, WDHD1, WDR37, WDR81, WDR87, WFS1, WWC1, XPO5, YARS2, YLPM1, YTHDC2, ZAN, ZBTB38, ZBTB43, ZBTB45, ZFHX4, ZFP82, ZMIZ1, ZMYM2, ZNF169, ZNF17, ZNF223, ZNF234, ZNF292, ZNF318, ZNF320, ZNF407, ZNF430, ZNF44, ZNF497, ZNF540, ZNF584, ZNF606, ZNF609, ZNF624, ZNF747, ZNF786, ZNF862, ZNF875, ZNFX1, ZNRF3, ZP1, ZSCAN21, ZSWIM3, ZYG11B
